Paper: PMC4310552
Source: Rummagene, which extracts columns of genes from supplementary tables. Genes are given as human symbols even where the study used another organism, and not in the table's order.

Column: v1.xml-Table_1-Gene
Genes (16): CACNA1A, CDH23, CLRN1, COCH, CYBA, KCNA1, MYO7A, NOX3, OTOF, OTOP1, PCDH15, PTPRQ, SLC30A4, SLC4A11, USH1C, USH2A
